Paper: PMC12727728
Source: Rummagene, which extracts columns of genes from supplementary tables. Genes are given as human symbols even where the study used another organism, and not in the table's order.

Column: 41598_2025_Article_28013.nxml-Table_1-Primer
Genes (7): ABCB1, IL6, FGFR2, ADAMTS5, ACAN, DNMT1, ESR1
